Gene lists read by software from the paper's tables and supplementary files (Rummagene). Names were converted to human gene symbols, whatever the organism studied; row order is not kept.

Genes (1260): TTC38, NAXE, CD53, GPT, SLC35B1, CCT8, HMGB2, HOXC4, UBE2F, HNRNPF, CLPTM1, GJA1, NUDT22, DENND6B, SLC25A4, AHCYL2, RAB21, ETV3, RBX1, POLR2I, DDX3X, ISYNA1, PPARG, NAPA, GOLGA7, CTU2, ACAA1, GSTM4, ZFP36L1, CAPZA1, RPL38, COA3, H2AJ, PPCS, SEMA4A, BACC1, VANGL1, RPL6, CSDE1, ATP5F1E, ERGIC3, CTNNB1, BTG1, CD63, ATXN7L3B, FKBP4, ANP32B, ETFB, ECM1, BNIPL, COXFA4, RPL36, DSP, SLC35D2, MSMO1, S100A14, TMEM79, RHOB, SVBP, CFD, LRP1, COPZ1, BNIP3L, CD58, UAP1, HINT2, TMEM171, RPL23, ECHS1, HMOX1, RPL32, STRIP1, THRAP3, MEAF6, RPL39, VEGFA, A2M, SMIM12, DUSP23, MYL9, EMP1, NSMCE1, IGLL1, TWF1, HNRNPL, YBX1, CRIP1, ASPSCR1, SSR2, CAP1, GHITM, SLC9A2, WSB1, ANKH, STXBP3, TTC22, COPE, PLD3, MICU1, AMZ2, PIGM, SCAMP3, RPF1, MT-ND2, SF3B4, RPS18, LAMTOR5, GPSM2, UQCRH, IGFBP3, ABHD11, DPCD, TM9SF3, SNAPIN, H3-5, RPS7, PI4KB, GTF2B, NGEF, GPS1, PSMB4, CTDNEP1, SNRPB, RAB25, ACTN4, CERS5, MT-ATP8, CAND1, SLC25A24, DHRS7B, TOM1, LPAR6, PTGFRN, MT-ND6, PPP1R13L, PDLIM3, DUSP12, LRRC40, CCT5, PUF60, TECR, SUB1, SEC24C, RPS26, RPL17, SRSF2, NAT1, ARGLU1, COXFA4L2, PSMA5, PEA15, KDM4A, PSMG4, USP40, TIMM23, SHC1, DNAJA1, CD3G, OVCA2, ARL8B, DHCR24, RPL9, SAT1, CNPY2, IGSF3, NECTIN4, KRT72, SNRPD2, HOXC6, EIF3G, ARPC4, RPL5, MRPS35, DAP3, PDCD4, ERO1A, ACAT1, CDC42EP1, MED29, CRYZ, TOE1, YARS2, ELMO3, SND1, EIF4A1, RPS25, ALDH9A1, COPS7A, IST1, AP3M1, PRPF8, SH2D4A, TMED2, ELOB, ATG16L1, BTF3L4, PPT1, GSTK1, ARSA, KRT15, CCDC124, FRRS1, SF3A3, RPL15, ATP5PB, DNASE1L3, FAM204A, CYC1, KRT3, KLF5, HYI, CROT, MRPL38, GOLPH3L, BZW1, PSRC1, HAX1, BCL2L13, DENND2C, POLDIP2, PEX19, MNMIP1, BLOC1S1, WDR26, GRN, PPP3R1, ATP5PD, DDT, GGA1, PSME3, SIRT2, ATXN10, PPIF, C1QC, SIRT6, DEDD, VPS25, NFYC, CLCA2, CCT3, ATP1A1, S100A1, NR4A1, RPS16, UBXN1, CLTB, PFDN5, ACADSB, PWP1, CDK4, MPZL1, RPL12, DR1, TOMM22, KLF4, ETHE1, TMEM59, TMEM125, NDUFB11, PSMC3, RPS9, POMP, UBE2Q1, SRSF3, UQCR11, AK6, SOD2, PRPF38A, MYL6, ST6GALNAC2, MRRF, CTSZ, SERBP1, A2ML1, SYNGR2, EGLN3, ERLIN2, RACK1, PHF5A, CISD3, ESD, OVOL1, PGD, PPIA, RAB13, ANP32E, CERK, RHEB, PTPA, WNK1, UHMK1, RPL13, VDAC3, DPM3, LGALS9, HIF1A, EIF3A, RPLP0, SET, YWHAE, RPS2, ACSF3, CCDC17, NUDT17, SCLY, ATP1B3, QSOX1, ERP44, PRDX1, S100A10, TNFRSF1A, SERF1A, LPCAT3, EIF5A, DSG3, ADSL, PKP3, STUB1, RPS21, RPSA, POMGNT1, ATP6V0E1, KRT17, IDH3G, RRAGC, PRKAR1A, NDUFS6, GAPDH, CLINT1, RPL7A, NDUFA13, MANF, VWF, ATG101, STAT2, WARS2, FBL, RWDD4, RPS19BP1, H1-0, AGL, WDR83OS, DUSP1, MRPS23, HMGB1, TPM3, EIF4B, HSP90B1, PSMD4, EXOSC4, GNG5, KLC3, NSMCE4A, MAP1LC3A, ALG14, GAMT, JAK1, PFDN2, AHCY, RPS3, RABGGTB, KRAS, TMED5, SACK1F, SPCS2, ATP5F1A, FAM234A, CEP89, NUCB1, SUCLG2, SNX8, MVB12A, TIPRL, NCOA4, RPLP2, TCEAL8, ITGB4, UBXN8, TCF25, TOMM20, RAC1, GJB2, DRAP1, METAP2, RPL27A, PSMB7, NNT, SARAF, BCCIP, ARRDC4, NDUFAF3, GALE, SCNM1, H2AZ2, ENDOG, LAMTOR2, ERRFI1, SARS2, UCHL3, CMPK1, EPHA1, CACHD1, PTMS, AP2A1, EEF1D, SMAP2, VPS26A, IRF6, SLC38A2, STK25, TRAPPC1, SDHA, PSMB6, GSTM1, RPS15, EGFL7, EEF1G, SLC25A11, GCAT, CD9, SLC16A1, TRMU, CD74, ATP2B1, PLIN3, FAM32A, MGST1, SNRNP25, CISD1, ERCC1, RPL37A, NRDC, ZRANB2, SPATA20, MIER1, RAB12, TMEM160, TPI1, POF1B, PMF1, ANKRD22, TMBIM6, COX5A, RPS27, CYB5R3, NDUFA1, ANAPC11, CNBP, CCT2, ZYX, ERI3, CNOT7, RPS11, RPS13, ZNF580, TCEANC2, FAF1, HIPK1, IARS2, RPL24, COX6A1, RBM42, RPL27, OAZ1, LGALSL, ARHGDIB, APEH, UBL5, F3, REX1BD, PRCC, TMED7, MRPS25, EEIG2, ATF3, ACADVL, LDHA, SEPTIN7, SLK, TMEM147, RNF11, CRYL1, SH3BP4, IGFBP6, COL17A1, RPL4, AGO1, ATP6V1F, FADS6, PSAP, CLK2, CLIC1, RARRES2, EIF4A2, ITM2B, S100A16, GNB1, KDELR2, SPRYD3, ATP6V0D1, MT-ATP6, USP24, NOLC1, ST13, CDC20, TPRG1L, DMAC2, C1orf122, PRKAB2, ZNF207, PKP1, ANXA8, GADD45A, AK4, AKR1A1, TM2D2, ANXA7, PHLDA1, MRPL12, FNTA, SSBP1, PIM3, PPIH, MIF, COQ9, NDUFB6, MRPS21, LGALS1, PLCD1, CTDSP2, MRPS16, TOP2B, GET3, TMSB4X, CERS2, UXT, MYL12B, ZFYVE9, MRPL52, FIS1, UBQLN1, TRIM29, PGAP6, CMAS, LYZ, ANAPC16, SBF1, CHMP2A, SPRR3, ROMO1, TPT1, IFT27, S100A12, PACSIN2, TRAPPC6A, MYL6B, IDH3B, B4GALT2, ABHD14B, COX8A, NDUFB7, KIF5B, RNF220, UBE2S, MRPL41, ACAA2, TOMM40, RWDD3, RPL26, RAB7A, HIGD2A, CC2D1B, VKORC1, CGN, RPL23A, LAD1, TPGS1, GBA1, HDGF, DDRGK1, RHBDL2, NOP53, PSMA6, FXYD3, CTSB, MRPL55, RPL8, SLC61A1, NDUFS4, CHD4, DSC2, SHKBP1, MRPL58, TUFM, ATP6V0B, PRDX2, OS9, TM9SF2, CCND2, TMEM167B, SELENOW, BHLHE40, NIT1, TOMM7, AHCYL1, RGS1, PPIE, AURKAIP1, TRIT1, MRPL42, AHNAK, XPOT, MRPS33, BPNT1, ARF4, HNRNPUL1, PABPC4, MINDY1, NDUFA8, F11R, ACTA2, BLVRB, PIGL, AUP1, ECH1, ACSF2, CDC42SE1, BCAS2, TSFM, ETFA, PSMC5, ARL1, DLG2, IGFBP5, EIF3M, TOMM40L, DAPL1, ISOC2, RAD23B, OSBPL9, NACA, HMGCL, RPS29, NAT9, TMEM72, KPTN, SERPINB5, CLDN1, NSUN2, TAX1BP1, PRPF38B, PRPF3, BZW2, SLCO1A2, PFDN1, TMEM141, PLAAT3, MRPL27, NDUFV1, FKBP2, C1QB, NUPR1, AKT1S1, CYP26A1, RTCB, MRPL54, SLC14A1, PPIB, PLIN2, SNRPF, TXN2, TMBIM4, SUMO2, CHCHD1, SH3BP1, NDUFA11, HSPA5, GUK1, GSR, TMPRSS11A, UBAP2L, TKT, PA2G4, MRPS2, BAG3, H3-3A, ZC3H12A, COX6B1, CDPF1, LEPROT, RGS5, GNAI3, MLEC, NUDT4, LYPD5, PAQR6, GFUS, USE1, MICOS13, MED8, EBNA1BP2, MRPL51, SDHB, PSMB2, ELOVL1, ADAR, SORT1, PRRG2, RPL3, CYB561D1, KGD4, LRRC8D, FAU, MDM2, HECTD3, HNRNPH3, NPEPPS, VDAC2, PPP1R14B, EIF4EBP1, RAPGEF3, PARK7, NDUFA6, COX17, SMDT1, FAABTP, PIP4K2C, NDUFB8, SCP2, ERBB3, GRHL1, RPL28, PLPP3, COPS6, GOLPH3, RPL31, SLC25A3, RPL19, RIT1, JUP, SRXN1, PSME1, HMSD, HOOK1, ESRP2, ATP5F1D, CST3, NDUFA12, PRKCSH, MICU2, LAMP1, SFRP1, TMCO1, MYH9, RRAGA, TMT1A, PMVK, RARG, UBA52, MRPL37, NHP2, MKNK2, EFCAB14, TTLL12, ISG20L2, PPP2CB, CLUH, NUDC, EIF6, PDCD6, PPP6R2, BNIP3, NDUFB1, TMEM11, CLTC, KDELR3, TEF, ACOT11, TEN1, NEDD8, MRPL10, SREBF2, DGCR6L, SCO2, NUCLEOLIN, SINHCAF, NDUFS7, ACOT8, MLF2, VPS29, DSC3, SLC9A3, ENDOU, D2HGDH, SLC71A1, SFPQ, RPS17, HMGCS2, NDUFS5, VCP, PLK2, MPST, MRPS30, CS, ATF4, TAF13, RAB5B, ATP5MJ, FADD, UBXN6, PERP, PAIP1, DDX17, CAPRIN1, SLC39A1, TSPAN31, GPBP1, PLP2, GNG12, EFNA3, CALU, CYCS, LMNA, HMGCS1, HECTD1, STXBP2, CLPTM1L, CSNK2B, PAFAH1B3, RHOA, C1QBP, FCER1G, SYNGR1, POLR3GL, AGO4, MT-ND4, LLPH, CTTNBP2NL, ATP6V0C, SAMD4B, TST, MRPS27, MCL1, PGM1, GSTM2, SERPINB2, NAA50, MCEE, SELENOO, RPL35, STAT6, SLC35A3, PCBP2, P4HB, KRTCAP2, HNRNPA2B1, SAMM50, LSM7, SLC25A44, CYB5R1, RPS5, MT-ND1, BAX, POLR2L, RPL37, APH1A, KARS1, SLC5A8, RANBP6, EXOC3, ATP5PO, INTS3, TXN, EIF3K, TTF2, FDPS, CHI3L2, MCM5, DYNLL1, GBP4, PAWR, RPS6, CEPT1, UBE2E2, B4GALNT3, SEC13, ABTB1, CFDP1, FCGR3A, HMGN1, RPS3A, NCSTN, BTF3, DTYMK, PGLYRP3, CMBL, HSP90AA1, NDUFV2, RPL13A, GMPPA, CPT2, EIF2B3, WLS, SAR1A, SERINC2, DUOX2, LIN37, ARHGDIA, CALR, GNL2, FTL, SDHC, MLX, NT5C, RHOC, TXNDC12, VCAM1, FOSB, UGT1A1, MRPL45, PPFIBP1, BOLA1, BTG2, PSMB10, MACF1, ECSIT, SMS, SELENBP1, COG8, PSMC2, RBM8A, CYB5B, PRDX5, ANK3, H2BC21, EIF3L, FUOM, NSA2, DNPH1, MPC2, RPS8, LTBR, EEF2, ACTR1A, HDAC1, TRAPPC5, CAPNS1, HTRA1, SPARC, LSM10, RPL10A, RAP1A, CALML5, UBE2N, SH3GLB1, ATP5MC2, HNRNPA1, HDLBP, GOT2, FOXJ3, PSMD8, RPL18A, RPL10, MTERF4, PTOV1, CSTB, UQCRC1, TACSTD2, MT-CO3, TAGLN2, MT-ND4L, MFHAS1, NSUN4, ZYG11B, PRDX3, CUEDC1, PRSS8, RCAN1, EIF4G2, LYPD2, PGAM1, KHDC4, CRTC2, PNKP, LGALS4, DHPS, ENSA, CYTH2, TARS1, RPS24, GPS2, TRIM28, SUOX, KRT5, ZMYM1, NPM1, ACADM, PGM2, RPL29, MPZL2, SNX6, UROD, MRPS18A, HK1, SERPINB4, EGLN1, PSMB3, TAF10, GABARAPL2, ATG4D, RPL14, S100A8, LSM6, COPS8, RALY, NASP, USP1, APRT, EVPL, RAP1B, USF1, BCAP31, BSG, STK40, SULT1B1, GIGYF2, PHGDH, MICALL1, PLPBP, RHBDF1, NQO2, CYB5A, EPN1, ZFAND6, ATP6V1E1, MRPL28, OCLN, ATG4B, COX20, CNN3, SARNP, PDLIM1, DENND2D, PTGES3, MTX1, NDUFA10, LMO4, CHP1, SHMT2, TAF9, S100A4, CENPV, CUL4A, AQP5, IPO13, RPS19, CHCHD10, TARS2, DERL2, PSMD3, OXA1L, FAAH, MOCS2, ARL4A, GTF2E2, PIN1, CHKB, PSENEN, STAT3, GLMP, RANGAP1, EFNA1, GLRX3, PSMD7, POLR2F, PRMT1, NDUFS2, PIGK, PPP2R1A, THAP4, ILF2, DAZAP2, ALDOA, CTSS, PAPOLA, ATP5MK, HBEGF, GPI, TRA2B, RYBP, RNASEK, ERLIN1, MRPL24, COPA, KRT19, RNF170, MCRIP1, DBNL, SLC12A7, DHRS1, LDB1, ZNF326, RNPEPL1, COX5B, CD320, TIPARP, FUBP1, CREG1, FKBP8, VPS72, SUN2, ZNF687, ACVR1B, SLC50A1, CCT7, CSAD, RPL21, DDX20, PAX9, CYBA, MED25, VPS45, AP2S1, MEF2D, AMACR, RPS27L, UBE2D3, FGFBP1, DAP, GAL3ST2, PNPLA8, ACO2, SPINT2, MVD, PLPP1, SMG5, MATK, FH, PTEN, IL13RA1, LSM14A, COX4I1, MRPL9, PLXNB2, ATP5F1B, AIFM2, CTH, PALMD, MBD2, CKB, YBX3, VCL, TIAL1, IRX3, PRXL2B, PRSS27, GPC1, MTF1, PATJ, NDUFA9, ABHD17C, RPS10, RPL11, SEC61A1, FUS, NHERF1, VAV3, ABCD3, FRG1, SSR4, TIMM50, CFL1, PDIA3, UFC1, HSD17B2, WDR3, TRIM25, PRKAG1, YIF1B, RABAC1, TBC1D15, RPS20, EMP2, EIF4EBP2, EPS15, EIF1, DCTN2, HOXC8, RPL18, PEX11G, CALCOCO2, SRSF11, S100A11, RPL36A, ARNT, DNTTIP2, PFN1, MAGOH, ALG6, PNKD, ELP5, PTPRF, CTPS1, GADD45GIP1, PPP1R7, PGLS, PAPSS2, BANF1, ABLIM1, CCDC6, LEPROTL1, STRAP, NDUFA7, PCYT2, H2AZ1, DGKA, PHPT1, COPS9, HSPA8, M6PR, PDLIM2, MAP7D1, ATP6V0A1, CINP, U2AF2, TMEM254, CHTOP, BUB3, STK24, TGM5, ACTR2, ALAS1, MIEN1, CYP51A1, MGST3, ATF6, FBXW11, PHB2, ACP6, PPA1, LIMA1, MT-ND5, COX14, EEF1A1, NAP1L1, GRAMD4, NRAS, SNU13, ADAM15, TMA7, NDUFS8, TXNRD1, LDHB, ANXA11, AKAP1, EIF3D, MFN1, PHB1, BCKDHA, SDF2L1
Column: 41598_2018_37397_MOESM5_ESM.xlsx-EDGER_GENE-Unnamed_2
Caption: lane effect on the given data. In other words, as shown in Dataset S3-(2), **S4-(2)**  Dataset S3-(2)

Genes (2047): NIT2, SLC20A1, B4GALT5, SERPINH1, FRG1, RPS10, LMO1, SQOR, HNRNPUL2, ATP6V1G2, IDH2, PGK1, IMPDH1, THAP3, FBXW11, SH3GLB1, EZH2, ACTR3, NGRN, DNAJC24, NPM1, HSPA8, S100A10, SMARCA5, PRDM1, ANXA7, GNG5, MRPS27, ARHGDIA, RAB4A, USP7, NAXE, RPS5, SSBP1, TMEM14C, COPA, RBM4, COPB2, RPL28, RNF11, DEK, CDC42, CPT2, NDUFA9, PFDN5, TIMMDC1, HSD17B4, IGFBP3, RELA, VAPA, PPA1, HMGCL, ACAT2, DLST, CCAR2, NDUFS1, HES2, EIF4A2, KLF4, ARPC4, GLRX3, FNBP1, UBL4A, PBDC1, TRAPPC5, STARD5, ARL4A, TSPAN14, SERPINB2, SDHD, SERINC1, SLC25A25, ABCB8, S100A1, ABCF1, MT-ATP8, YIF1B, AEBP1, SDHAF2, NFE2L2, B3GAT3, MOCS2, EIF6, ZFP36L1, RHOG, CSK, PDS5A, CALCOCO2, CFD, B2M, MARK3, ME2, ZNF664, EIF3G, IP6K2, FAM20B, GRHL3, ZMIZ2, CSNK1A1, UGT2A3, COX7C, ZFAND6, ATP6V0B, PPP1R7, UCHL5, MFSD6, FIS1, PDHA1, MYO1B, UBP1, COPS2, HNRNPH1, SRP72, COQ2, NOLC1, TPM4, NET1, RNPEPL1, DPM2, HIF1A, HMGN1, EIF4EBP2, EIF3H, TAF9, SAR1B, RPS17, TNFAIP2, BMS1, NDUFA5, S100A8, STK25, COL4A1, IL1R2, UQCC4, WBP1L, TIMM23, CLDN1, RWDD4, CST3, TFAM, DAD1, ALDH18A1, PLA2G4D, CCT4, SSR4, PFDN2, ROMO1, RAB12, RSRC2, EIF5A, SACK1C, ENSA, TMSB4X, RPS15, YWHAQ, SLC31A1, HSPA1A, RPS3, COPS4, GNL3, PUS1, UBA5, CLCN3, PLAAT3, BRD7, ARHGEF12, PNRC1, POLR2G, PFKL, FDX1, TMCO1, PSAP, CLSTN1, IMPDH2, ASPSCR1, PPARG, PSPC1, NECTIN1, NT5DC2, COPB1, HNRNPA3, TPM3, PUM2, ACADSB, YME1L1, DYNC1LI1, MRPL21, TECR, DENR, PLS3, ARHGAP5, CFDP1, HERC4, DDB1, GSR, PPP2CB, HMGA1, TIMM8A, GNL2, MT-ND6, SMIM15, PLPBP, NUMA1, IDH3B, COX7A2, STT3A, GSTM1, EPRS1, SCOC, GCNT3, MACROD1, HSD17B8, RAB7A, XPA, DPM3, PPP2R2A, FURIN, SLC6A8, SUPT16H, UBE2D3, LAMTOR1, SACK1B, AUP1, RPS15A, LAMTOR3, DYRK3, ADNP, NDUFB7, CHMP2B, SORT1, AASDHPPT, MAPK1IP1L, DCTN2, LY6G6C, GFM1, COX7A2L, DDX6, NDUFV2, DDX3X, CDC73, SSR2, BICD2, USP30, ZNF266, ATF3, CASP3, RPS27, SPTSSA, SSU72, CNOT7, CHID1, EEF1B2, AP2M1, RER1, HECTD3, UBA52, RPL15, HSD17B13, CCT2, KRTCAP2, FBXO3, SRSF9, OCIAD2, SORBS3, BPNT2, CEP170B, MEGF9, ATP5F1C, IL36A, KCNK7, TMEM254, MPPE1, UBE2Q2, KCTD1, NDUFB8, PRRC2A, NASP, TUBB4B, ATF4, PECR, RPS9, EIF3J, EHD1, NCOA4, HSP90AA1, DNAJC3, MRPS10, PCCA, AGPAT2, FGFR2, SDHB, PRDX5, HDGF, GRAMD2B, HOOK3, UBAP2L, H3-3A, PLIN2, GPCPD1, DDX5, DENND6B, GOLGA7, PRXL2A, MEA1, GSN, WDR1, ANP32E, ANP32B, ESD, KMT5A, ACTR1A, GLYCTK, RNF10, PARL, DHPS, PLA2G4F, TMEM51, CRKL, PLVAP, GNB1, SPRR3, ATP6V1G1, NDUFS7, SEMA4B, SSB, NUDT22, NTPCR, SPTLC1, AURKAIP1, BDH1, EMC3, IGLL1, FOSB, ARCN1, CST6, UGP2, TMEM72, ADM, SRP14, ATP6V0E1, UTP6, MGST1, DUOX1, PRDX6, MRFAP1, CCDC71, STMP1, TTLL12, ARRDC4, IARS1, DNAJB11, U2AF2, SF3A1, KPNB1, OARD1, TRIM8, SEC24C, SCNM1, BAG1, TXN, SSRP1, NT5C3A, ATP5MC2, USO1, GPC1, SELENBP1, ECHDC1, RPUSD3, RPL14, ATXN3, RPL11, DDX21, HMGB1, MAL2, PNP, CEBPZ, TAF11, DNAJB6, IER3, ARNT, ZC3H11A, AP2A2, PCID2, DNAJA2, TIMM17B, RPL27A, MCU, MNMIP1, PPP2CA, RPL4, SLC12A7, CISD1, CD59, GSTM4, MACC1, KCTD5, RAB25, CCM2, HSPA9, TOP1, NBR1, PAIP1, ZC3H15, AFAP1L2, UTP14A, NDUFS2, PDLIM2, CCDC47, GTF2H5, MKNK2, CDC50A, TMEM171, RNF123, PIK3CB, OGDH, RAP1A, BLVRB, SGK1, DCTN6, PAPSS2, DOCK1, PAK2, PGRMC2, RPL34, SREK1, UGT1A1, ZBTB7A, LCP1, CETN2, GAMT, RPS27A, SLC5A1, SRXN1, PSMA5, GOLIM4, CACYBP, EIF1B, CCAR1, SAFB, IER3IP1, ILK, ENDOD1, ERBIN, PRKAR2A, SLC25A1, CKB, GSTK1, PALMD, SAMM50, YWHAZ, TSPYL1, RIOK3, COG2, PITPNB, COX14, UBXN8, DTYMK, CAMK1, FEM1B, UCHL3, NDUFAF3, SRSF5, NDUFV3, ZFR, PSMA6, DBNL, DLG2, KRT15, ELOB, FADD, USP1, KRCC1, LSM8, UBQLN1, CCDC25, SRSF1, BHLHE40, PPP1R10, ERGIC3, ATL2, CLPX, SELENOT, DSC3, DYNLT1, NSA2, S100A12, RBM39, TOMM20, HSPA5, KIF5B, SUCLA2, RPL10A, MESD, PCBP1, HSDL2, EZR, H2AZ2, ACADM, TGIF1, AHNAK, CRYZ, MTA2, TM2D2, CAPZA1, SLC39A1, SELENOW, BZW1, TMED2, PPP4R2, GOT1, RNF8, NAP1L1, SQLE, CDK2AP2, SARAF, HSD17B12, TARDBP, NIBAN2, CLTC, AKR1A1, NCSTN, AIMP1, RANBP6, PABPC4, TRAF6, CTSF, THAP4, PTMA, COX5B, SSH3, RPL37, ZNRD2, CHCHD10, CEPT1, AZI2, ACAA1, DHX9, TBL1XR1, BZW2, EIF4B, PRRC2C, SLC9A3, SMC3, SNRK, RBP1, AHCYL2, SPSB1, SCLY, FNBP4, TIMM21, FUT4, ING1, HSD17B10, EIF3D, PSMD2, COX4I1, BRD9, HTRA1, MYCBP2, HPRT1, TAGLN2, DYNC1I2, LMO7, TUBGCP2, CCDC152, OSBPL5, MAPRE2, TGM1, ANAPC11, AQP3, EXOSC7, MT-ND4L, RPS11, APOO, GMDS, PDCD10, ANXA8, ASCC2, MFHAS1, B4GALT2, EHF, CAT, API5, TMED7, GDI2, PLP2, NDUFS5, IL36RN, RHEB, TMEM9B, PRDX3, CTNNBIP1, CPSF7, CNOT12, TFG, NIPSNAP2, ZYX, WDR6, ILF2, LGALS3, SLURP1, TMEM167B, SSR3, CTSH, PDCD4, BLNK, FDPS, RPS27L, GAL3ST2, HSPD1, RPL12, MTCH1, ANKRD22, LRPPRC, PMPCB, WSB2, NAA50, HDLBP, OSBPL9, AQP5, CLK3, PSMD5, ATP5F1E, KLF6, PDIA3, HMGCS1, RPL10, SERPINB4, RPL35, TCEAL8, MAPK1, WAC, SIAH2, GSDMC, SRGN, CTBP2, SC5D, SFPQ, ABCB1, MRPL39, EGLN3, MCCC1, NDUFS4, RAB11A, AGPAT5, RNASE4, REEP3, SLC30A1, MRPL17, LEPROTL1, SH3BGRL2, RWDD1, DNAJB9, MINDY1, TOB2, LIMK2, PPP1R15B, ABHD5, SENP2, CNDP2, VTA1, DGCR6L, YIPF4, NOC2L, AGTRAP, ZDHHC5, SERPING1, TMEM243, PREP, NONO, HIBADH, AKT1, SEC31A, WASL, CSRP1, PTP4A2, HOXC8, BCAP29, PAPOLA, RPLP0, DAP3, SEPTIN7, SULT1B1, KBTBD2, ID1, ACTR2, PMPCA, COL17A1, RAD23B, PICALM, RAF1, MTFR1, DSG3, FAM50A, PLRG1, BNIP3, ERCC1, COX6A1, COA8, UBA3, BST1, ATP6V1B1, NPRL2, CCNL2, TBCA, PTGR2, NHERF4, DNAJC11, IGBP1, GNAI3, RBMX, SEC11A, MAST4, HIBCH, GOLPH3, HIF1AN, ATP6AP2, IL20RB, NNT, CNN3, RPL9, SYNCRIP, UFC1, INPP5A, GAS6, SF3B4, NFIL3, PSMB2, CUTA, CRIP1, USP4, NDUFB4, DHRS4, GLUD1, UQCRC1, RAB10, SF3B6, MICOS13, TOP2B, NDUFS6, HNRNPA2B1, CYP1A1, ARGLU1, CYCS, UBE2E3, RPS3A, FAM120A, H1-10, CERS2, LY96, RPL32, PROM2, ATPAF1, LARP4B, PSMA3, THRAP3, SRSF3, DECR1, DAP, GJB2, SPCS1, ARHGEF5, TMED4, PRKCI, FBXL5, SLC16A1, CD47, PPTC7, SERPINB1, NDUFB1, CIAO2A, RPS13, LMO4, AAMDC, SIN3A, VMA21, LMNA, BLOC1S1, COX8A, TRAM1, SLC25A36, RPS7, ANXA5, SERF1A, CCT3, EIF3A, TUBA4A, FAR1, ERRFI1, CYFIP1, LMBRD1, MRPS25, RPS19, COMMD4, COPS9, ZNF655, FKBP3, NUDT17, ATP5F1A, ARPC5, OSBPL2, S100A16, TALDO1, RALA, HDHD2, FAH, PSMA1, TP63, DNASE1L3, MAPKAPK3, NADK, KHSRP, IFRD1, BNIPL, PLEKHA1, UQCR10, PDHB, SPCS3, ALDH2, MRPL49, RPL23, TMEM184C, DUSP1, NMD3, TMEM63B, PGM2, TGM5, RPL27, NDUFB2, HDAC1, UBXN1, PMF1, ANK3, NHSL3, NFKBIZ, SHB, HMSD, BCO2, BUB3, ANAPC16, ITGB1, UBA1, PLBD2, ZFYVE21, MOB2, ODC1, SPATA20, PSMA2, LAMP2, FRRS1, POLR3GL, LGALS4, RAB18, PABPC1, EIF5B, RPS20, MRPS33, DDX46, KHDRBS1, MAPRE1, TXNDC9, HEBP2, TARS1, RPLP1, BCKDHA, PSIP1, PNKD, SFN, CAPN2, EEIG2, ADH5, SEC61G, VPS26A, APPBP2, RPL36A-HNRNPH2, PKP3, SRPRA, SSR1, NT5E, UQCRH, BSG, LDB1, PPWD1, SAT1, FASTKD4, PPP6R3, CCT5, GNG12, RGL2, PEX19, ZFP36, LPAR6, RPL24, TIPARP, PTCD2, PSMB4, COX15, QSOX1, PPP2R5C, CYP51A1, UBL3, TAX1BP1, CDC42SE1, EIF4EBP1, BRMS1, PSMG1, GRHL1, FOSL2, RPL8, SMG5, ANXA4, CLU, TAF15, TIMM10, SNRPD1, AHCYL1, SMIM8, TCP1, AK6, MCCC2, COX6C, TIMM17A, SRSF11, SLC25A28, ATP5MK, HNRNPA1, RMND5A, CA1, ARFGEF1, PPFIBP2, HNRNPC, PIAS2, LGALS1, TAB2, EIF4E, IFITM3, AKR1C4, TPRG1L, CD74, COX17, RPN2, DSP, DUSP23, MORF4L2, PRKAB2, HINT2, EPAS1, ADAM15, CHCHD1, SF1, TSNAX, ECD, ROBO1, FASTK, AGPS, SON, CYP1B1, RPS4X, SLC37A3, DYNLT3, PEX11G, MACROH2A1, PGAM1, TMED5, OLA1, GLMP, KLF10, NUCB1, ATP5PO, H2AZ1, PYGL, IDE, FAF1, RHOA, BTG2, TRAPPC1, ITSN2, CHCHD3, ERO1A, HMGCS2, MRPL9, ERP29, SRRM2, G6PD, CNIH4, ABHD14B, NUS1, IK, LGALS8, RTL8C, TES, AMACR, SEC61B, TARS2, SOX13, SH3BGRL3, NUCKS1, ACSL3, PRXL2B, PPDPF, LCMT1, GPT, GTF2A2, HBEGF, RPSA, ARL6IP1, S100A4, PTTG1IP, ZDHHC4, ATP2B1, MGST3, ARLN, CTSC, CD164, PGLYRP3, DLG1, RPL29, ATP6V1F, S100A14, ATP5F1B, PRELID3B, MYD88, STT3B, RPL6, EEF1G, GJA1, LEO1, ACTA2, SP3, ACP3, PDLIM3, RPN1, ATP6V1C2, BAG5, MPZL2, PSMA4, EWSR1, CMPK1, HNRNPD, PRICKLE3, STX7, TM9SF3, CTSL, POLR2F, OTUB2, CTNNA1, PCYOX1, PAOX, CUEDC2, MAPK13, LARP1, MED8, PRKACA, RPL13A, EIF1, RPL5, NOP53, PTMS, MIF, SACM1L, CD2AP, PPP3R1, UGCG, F2RL1, TCN2, BRIX1, MALL, RCOR1, NUCB2, EIF2S3, VPS26B, TMEM45B, ATP13A3, STXBP3, CNBP, PRKCSH, HAUS1, PNPLA2, DNAJC2, GSTP1, ARF6, MFGE8, COQ5, COPE, PPIF, COX7B, SLC25A4, DDX17, RASGEF1B, MRPL36, SCP2, NELFCD, LIN7C, PRPF38B, NXF1, IRF2BP2, SERPINB13, BECN1, FNTA, DNAJC8, FKBP2, SACK1G, RSL1D1, IDH3A, MRPL20, KRT3, SRPK1, RSL24D1, DUSP7, ATP2A2, ARHGAP1, RPS25, MPHOSPH10, SERPINB10, ELF5, MMADHC, SUMF1, PIM1, C2CD2L, RPL23A, UFSP2, PIGC, ANXA11, ESRRA, SDR16C5, MANF, SMIM19, MFN1, PPIA, NR1D2, MMP14, EXOC4, MPC1, UBE2B, SOD2, RAB27B, GRIP2, BOD1, RPS21, VPS25, TNPO1, SLK, CISD3, ALDH1A1, TRAK1, CORO1B, HNRNPH2, GCHFR, MTCH2, EPS15, SLC28A3, RAB14, SRPK2, PSMC2, FBP2, FIP1L1, PAK1IP1, CHMP5, TRNT1, MYO10, PGAP2, CLIC1, FYTTD1, TXNL1, COP1, CAPN1, MRPL32, RNF145, GDI1, MICU2, UBE2V2, TAGLN, VTI1B, RRAGA, WWTR1, VPS29, ENC1, MED28, ACAD8, TFB2M, PPP1R2, TRA2A, ACOT11, SOAT1, MRPL2, DNAJC4, CLPTM1L, BTF3, VCP, EFCAB14, POLR2L, DHRS7, EIF2A, G3BP2, UBE2F, PGD, RPL31, ESRP1, POF1B, SEC62, CIDEA, PDCD6IP, RGS5, SLC71A1, FDFT1, DRAP1, HNRNPU, VPS4B, FAAH, TUBB6, DHCR7, HSP90B1, TBL1X, SYAP1, GLRX5, GTF2E2, ARPC3, TMEM128, CAPZB, CLCA2, STOML2, PHB2, RAB1B, CD3D, CPOX, MAP4, ERLIN1, SORD, TPM1, STX3, EPCAM, TMEM125, MYZAP, WDR26, RAN, SAFB2, DAG1, SLC25A33, PSMD6, GAK, ABHD17C, DPF2, MKRN1, DCTN3, STK38, INTS10, CHI3L2, SLC26A3, TUBB, SLC9A2, FCF1, DHX15, MAK16, BANF1, PNISR, ACAA2, TOB1, PNN, WSB1, ERMP1, ASB2, NDUFC2, EGR1, ZC3HAV1, PIGP, PDZD11, TMA16, FAU, ITGA6, ATP6V1A, CRBN, CINP, ZNF33B, COX20, SLC67A1, RPS6, RAB5B, PTEN, FH, CD151, GBF1, GPSM2, VCL, PEBP1, CBR3, EVL, WASF2, CDHR4, MRPL23, ELF1, GPAT4, MAT2A, CD82, MPST, KRT19, RAB1A, PPID, KLHDC3, LAMP1, MOB1A, CHTOP, OSBPL1A, PLEKHN1, RHBDL2, SET, MTX1, YWHAH, DAPL1, NMNAT1, TPI1, ACAT1, DIABLO, OAF, NAT1, PDIA6, GNAI2, GAPDH, RBM4B, GPBP1, IFNGR2, TMEM79, SACK1H, ALDH1A3, USP19, CRYAB, RALGAPA2, DHX29, ATP5MJ, EIF1AX, PIK3R1, DNAJC21, SERBP1, RPL35A, CPTP, HDAC2, MRPL30, ST14, YBX1, ARPC2, ACADS, NUCLEOLIN, EIF3M, RASSF5, PHGDH, TRIM28, CRYL1, THYN1, BRD2, SSNA1, ITGB5, MRPS2, SPINK5, NDUFB3, DDX39B, INF2, H2AJ, RPLP2, CS, EIF5, PNPLA8, ACOT2, DYNLRB1, AFG3L2, SCD, NACA, MRPL18, MYC, D2HGDH, GOLPH3L, KCNK5, PDLIM1, LGMN, DYNC1H1, FAM162A, OAZ2, IL36G, H2AX, PIGM, HOMER2, ANXA1, DPCD, TRPV4, KMT2E, MYL12B, PPP4R3B, CTNND1, TMED10, PTGR1, EI24, PRKCH, PPIB, ACO1, SND1, NGLY1, CYP2C18, HBS1L, CA12, STIP1, PPP1CB, NIPSNAP1, EIF4G1, CASTOR1, ISCA1, DAZAP2, LSM6, FBP1, LDHA, STAU1, FKBP1A, PPARD, VAMP8, SETD5, ADIPOR1, DERL1, YIF1A, NRAS, CD9, ARHGEF16, CWC15, GRPEL1, TMEM50B, ARL6IP5, OSTF1, CFL1, APH1A, ATP5MG, PPA2, RPL26, PAX9, SUCLG1, WASHC5, BCCIP, SBDS, MRPL48, SCAMP3, SEC61A1, CHMP4B, CD44, ATP6AP1, RPL21, SLC25A24, MTPN, H3-5, UBE2R2, SYPL1, COX5A, FUOM, ROCK1, RPL17, RPL36, NDUFB11, COPG1, MRPS18A, FUBP1, EPHA1, LSP1, SPPL3, CUL4A, RBM8A, TXN2, BTBD6, PPP4R3A, N4BP2L1, MOXD1, ARPC5L, CWH43, MECOM, TCEA1, RHOB, HDDC3, NDUFC1, FLT1, FAM3B, BTF3L4, SMDT1, SDC1, IDH3G, WTAP, DEDD, ENPP3, ARF4, PTPN11, MRPL11, PSMB5, ZDHHC13, PLCG1, ERLIN2, CROT, TJP2, RAPGEFL1, TACC2, CLDND1, ATP5ME, RPL3, HMGB2, GLO1, RUVBL1, CSDE1, YIPF3, SAR1A, PKP4, NRBP1, EIF4H, SEC63, KGD4, FHIP1A, RPL39, F11R, MARCKS, MRPS31, BCAS2, ZNF207, STN1, TM9SF2, DUOXA2, SFT2D1, AK3, ZPR1, IDI1, SERINC3, NT5C, SEL1L, CLIP1, SMTN, ADD1, NDUFA7, SS18, HECTD1, RALBP1, MEMO1, OCLN, PSMA7, NDUFA1, PTPRF, MICU1, UBE2L3, CPNE3, TRIM29, POLR2I, RPS8, CCDC80, CAP1, ARL3, DSC2, INTS11, IDH1, NSMCE4A, ARIH2, ATP1B3, CLINT1, CCDC6, LGALSL, MCEE, EEF1A1, GSK3B, OSBP, NDUFS3, RPL37A, MAPK6, IER5, GFM2, TMEM43, CHP1, CCDC51, EML4, CMBL, FOS, ABCE1, ZC3H7A, GLRX2, RPS19BP1, DNTTIP2, RPS16, HGSNAT, AFDN, ATF6, RAB11FIP1, NPEPPS, VPS11, FIBP, YWHAB, PKP1, EAF1, EFHD2, NUBP2, CSNK2B, CSTB, PSMC3, KMT5B, LGR4, ANKRD13A, COXFA4, SLMAP, RBM6, ALS2CL, FLNB, LEPROT, UBL5, NDUFA10, APP, HNRNPDL, SERPINB5, OTUB1, ABCB10, SEC11C, RARRES2, ZDHHC6, NUB1, LRP10, LRRFIP2, FGFBP1, BAG3, ZDHHC3, TSKU, APEH, CLYBL, GORASP2, C6orf132, APLP2, PPP1R14B, TMEM141, FAM135A, C1orf116, H1-0, AGA, ABHD12, MAP3K1, PAFAH1B1, CYP26A1, UBE2Q1, SFRP1, PLEKHM2, PDIA4, FPGS, UGDH, UBE4A, SNRPD3, HSPA4L, CD34, SACK1F, GOLGA4, IL6ST, COMMD6, ASRGL1, TIAL1, PARK7, MSN, SH2D4A, SAP18, MID1IP1, CCDC12, C1GALT1, NDUFA8, COLEC12, OGA, SDHA, LETM1, RND3, IGFBP7, SNX6, FXYD6, PLPP1, PIGY, APOD, VPS36, IL36R, ACTG1, ABHD6, MRPL3, KLF5, CTTN, AP3M1, UCP2, CAPZA2, ALAD, AMD1, DNAJA1, TKT, POLR1D, FAM204A, MYH9, NDUFS8, PRDX1, ITM2B, MTG1, RPL7, PQBP1, CYB5R1, AZGP1, CDK5, U2SURP, SKP1, SNX8, RPL38, VEGFA, SLC25A34, NDUFB5, GLUL, FABP4, HBP1, CNNM4, HADHB, NDUFV1, UGT3A1, TMEM59, EPS8L2, SOX2, FSAF1, SREBF2, UNC45A, SF3B1, ARPC1A, CDK11B, HTATIP2, REXO2, CNN2, EEF1D, UBC, SF3B2, SHISA5, HSPE1, BNIP3L, TFRC, KRT72, ETFB, ALDH6A1, VDAC2, PMVK, SLC31A2, CLK1, PEX16, SMS, OVOL1, ECHS1, CFB, SNRPA1, TPT1, MED4, XPNPEP1, MBNL2, SPTSSB, ZNF185, SF3A3, PSMD7, NCKAP1, DUOX2, RBBP8, FTL, OCIAD1, DYNLL1, MRPS22, CDC42BPB, MGST2, NDUFB6, MMUT, RTCB, YES1, UBAP1, IVNS1ABP, NAP1L4, H2BC21, MT-ND5, PLK2, BET1, SRP9, UQCRB, FBLIM1, BCL2L13, SCAP, CDC42EP3, GHITM, SLC14A1, SNX9, LIPN, YY1, RNF220, PLAA, RPL18, ETFDH, CDKN1A, IL1RN, CPEB2, IPO7, TMX2, FAM177A1, GJB6, MRPS30, TMPRSS11A, KRTDAP, RPL7A, PAQR6, PCSK7, MBD2, ARFIP2, IL13RA1, IARS2, POMP, GTPBP4, CLDN4, KTN1, FAM91A1, MRPS16, ANKH, TACSTD2, RAD21, POLR2H, NDUFA13, GLTP, GNAI1, CANX, INSIG1, FAM3D, RPL18A, ECM1, VPS28, CCT8, ZFAND5, TMEM70, MYL6, PLCD1, DSTN, CD3G, RAB21, GNAS, DDX24, PATL1, RACK1, ADGRF4, SYTL2, SLC25A5, PNRC2, PDCD6, TSPAN7, SRRM1, ATP5PB, ASAH1, NPTN, PLPP3, SUB1, SPCS2, HNRNPK, ARID4B, GBA1, RBP2, TAF1D, SLC25A3, TPMT, WAPL, SNX3, PIP, EIF3K, CTNNB1, LDHB, ZDHHC20, CAPRIN1, RTN4, TSPAN3, PSMD13, ALAS1, KRT5, KLC3, LAD1, JUNB, BPNT1, MPZL3, BCKDHB, NUDT13, RNF185, RCAN1, TOMM7, POU2F3, TUBB2B, CALD1, JCHAIN, ASMTL, MRPS18B, DLD, TMEM40, CYB5A, HERC3, EGLN1, NDFIP2, PRKX, ABTB1, YWHAG, MCM4, RUBCNL, EXOC3, NSMF, RAB5A, AVPI1, SDF4, EIF3L, ATP6V0D1, ADI1, EIF4G2, MPV17, PRDX2, PTPN2, OXR1, CAB39, IRF6, PCF11, IMPA2, ARL8B, SMARCC1, CALU, TRIM62, TRA2B, SCAMP2, PHF10, RPL7L1, BAG6, ATP5IF1, HAX1, SEC13, RPS24, CTSB, PSMB1, ATP5PF, PCCB, HNRNPAB, HSPB8, HR, BCLAF1, UPP1, TADA3, KREMEN1, ADAM10, SDHC, LYPD2, ATP5F1D, SLIRP, HK1, ZBTB7C, IPO13, SOD1, SELENOK, MYO1E, GIGYF2, ETS2, KPNA4, MRPS14, KLHL21, TMPRSS11D, USP9X, HSP90AB1, CCNL1, RNF170, FKBP8, RPL36A, RBP4, TRAPPC4, TSC22D1, CTDSPL, XBP1, IRF2, HNRNPH3, PCBP2, CUL1, STK24, TMX3, PERP, ATAD1, CBR4, VDAC3, SCO1, MARK2, GALNT1, TOMM6, XPOT, SRP54, SELENOS, PIN4, TMPRSS13, IQGAP1, FAS, HNRNPF, PRPF40A, RBM5, RPS12, RFC1, SMIM20, RYBP, ERP44, PAFAH1B2, CLTA, JAK1, STRN3, KLF3, UBE2J2, TAF10, RNF223, AKR7A2, ATP1A1, LRRC8E, HINT3, ACLY, NUFIP2, MRPL43, ETF1, GALNT12, GTF2B, POLE3, ZSWIM8, RPS18, RPL19, PPFIA1, KLHDC10, SUCLG2, DDR1, FXYD3, PSMC6, ELOA, KDM5B, LZTFL1, NSUN2, MYL9, GADD45A, BKGD, SOCS3, AK1, HRAS, BCL6, MSMO1, TSG101, DDT, SEMA3B, SH3D19, DHCR24, MAGIX, LUC7L3, ETFA, POLD4, FAM3C, CIB1, GMPR2, CMTM6, PFDN6, SLC61A1, SMNDC1, AIFM2, CAMK2D, ABLIM1, MMAB, MLEC, CDK9
Column: 41598_2018_37397_MOESM5_ESM.xlsx-DESEQ_GENE-Unnamed_2
Caption: lane effect on the given data. In other words, as shown in Dataset S3-(2), **S4-(2)**  Dataset S3-(2)

Paper: PMC6345883 (part 1 of 17)
